Paper: PMC7754672
Gene lists read by software from the paper's tables and supplementary files (Rummagene). Names were converted to human gene symbols, whatever the organism studied; row order is not kept.

Column: JEM_20201699_DataS1.xlsx-Cell_cycle_classification_genes-GENE
Caption: the Seurat workflow. Gene signature scoring was performed by using Seurat’s AddModuleScore function (see **Data S1**)  lists cell cycle genes, Myc signature genes, E2F target genes, and mTOCR1 target genes used in scRNA-seq analysis  Click here for additional data file
Genes (97): ANLN, ANP32E, ATAD2, AURKA, AURKB, BIRC5, BLM, BRIP1, BUB1, CASP8AP2, CBX5, CCNB2, CCNE2, CDC20, CDC25C, CDC45, CDC6, CDCA2, CDCA3, CDCA7, CDCA8, CDK1, CENPA, CENPE, CENPF, CENPU, CHAF1B, CKAP2, CKAP2L, CKAP5, CKS1B, CKS2, CLSPN, CTCF, DLGAP5, DSCC1, DTL, E2F8, ECT2, EXO1, FEN1, G2E3, GAS2L3, GINS2, GMNN, GTSE1, HELLS, HJURP, HMGB2, HMMR, JPT1, KIF11, KIF20B, KIF23, KIF2C, LBR, MCM2, MCM4, MCM5, MCM6, MKI67, MSH2, NASP, NCAPD2, NDC80, NEK2, NUF2, NUSAP1, PCNA, PIMREG, POLA1, POLD3, PRIM1, PSRC1, RAD51, RAD51AP1, RANGAP1, RFC2, RPA2, RRM1, RRM2, SLBP, SMC4, TACC3, TIPIN, TMPO, TOP2A, TPX2, TTK, TUBB4B, TYMS, UBE2C, UBR7, UHRF1, UNG, USP1, WDR76

Column: JEM_20201699_DataS1.xlsx-Myc_targets-SCHUHMACHER_MYC_TARGETS_UP
Genes (79): ABCE1, ACSL1, AHCY, AIMP2, AK4, AKAP1, ATP1B3, AUH, BOP1, CAD, CDK4, CEBPZ, CTPS1, CTSC, CYCS, CYP51A1, DCUN1D4, DDX10, DDX21, DHODH, EBNA1BP2, EXOSC2, EXOSC7, FABP5, FASN, FKBP4, FXN, GCSH, GPD1L, GRSF1, HSPE1, IARS1, IMPDH2, LDHA, LRP8, MEST, MGST1, MRPL3, MTHFD1, MXI1, MYC, NAMPT, NEFH, NME1, NOLC1, ODC1, PAICS, PEBP1, PNO1, POLD2, POLR2H, PPAT, PRDX4, PRPS2, PUM3, PYCR1, RABEPK, RANBP1, RCC1, RPIA, RRP1B, RRS1, SLC16A1, SLC20A1, SLC39A14, SLC39A6, SORD, SRM, SRPK1, TARBP1, TBL3, TFRC, TMEM97, TRAP1, UCHL3, UCK2, VARS1, VRK1, ZNF239

Column: JEM_20201699_DataS1.xlsx-E2F_targets-REN_BOUND_BY_E2F
Genes (61): BARD1, BRD2, BUB3, CBX5, CCNA2, CDC25A, CDC6, CDK1, CDK2, CENPA, CENPE, CHEK1, CSTF1, DBF4, DUT, E2F2, E2F3, FEN1, H2AC18, H2AC6, H2AX, H2AZ1, H2BC21, H3C4, HLTF, HMGB1, HMGB3, MAD2L1, MCM3, MCM5, MCM6, MLH1, MSH2, NAP1L4, NDC80, ORC1, PCNA, POLA1, POLA2, POLD1, PRIM2, PRKDC, PTTG1, RAD51, RAD54L, RB1, RBL1, RFC2, RFC3, RFC4, RPA3, RRM1, SMC2, SMC4, SUPT4H1, TK1, TOP2A, TP53, TTK, UMPS, UNG

Column: JEM_20201699_DataS1.xlsx-mTorc1_targets-PENG_RAPAMYCIN_RESPONSE_DN
Genes (62): ADRM1, AHSA1, ALDH4A1, ATF5, ATP5MC1, ATP5MC3, BMP1, BTK, BYSL, CALU, CCT5, CCT6A, CDK4, CHUK, COPB2, CSE1L, EIF2B4, EIF4G2, ELOA, EMP3, FAM89B, FASN, HCCS, HMHB1, HSPA4, HSPA8, HSPE1, HYOU1, ID2, IFI30, IMP4, JTB, LRRC32, MLLT11, MMP15, MRPL12, MRPS11, NDUFA9, NPM3, PFKM, PGK1, PRMT1, PSMD5, PSMD8, PTBP1, RABEPK, RABGGTB, SAFB, SF3A3, SIT1, SLC29A1, SNRPC, SQLE, SRM, TFRC, TGDS, TIMM17A, TMED2, TMEM109, UBE2L3, WNT10B, ZPR1
